Paper: PMC4104278
Gene lists read by software from the paper's tables and supplementary files (Rummagene). Names were converted to human gene symbols, whatever the organism studied; row order is not kept.

Column: v1.xml-Table_1-ISG
Genes (5): CH25H, EIF2AK2, ISG15, MX1, TRIM22
